Paper: PMC13012126
Source: Rummagene, which extracts columns of genes from supplementary tables. Genes are given as human symbols even where the study used another organism, and not in the table's order.

Column: pnas.2529607123.sd01.pdf-50-HIC2
Genes (57): MISP, SEC14L5, VGLL1, NOTCH2, CRYL1, SEMA5B, MBD5, PHLDB1, ZNF345, PRR35, CEACAM3, ARHGAP9, SAPCD1, SIX4, CD81, OR5M9, TRAF3, SCRN1, HCK, MROH8, SLC25A23, B3GNT9, CLDN11, NLRP3, RETNLB, KIF22, EDN3, STRA8, GCG, MINDY4, ERCC1, ZNF543, C22orf23, MEPE, CASP8, POGLUT2, ZNF227, SLAMF6, BTN3A2, DRD2, JADE2, ASB11, UCK2, RDM1, XAGE1B, ADAM2, CCL3L3, DERA, POU2F2, IL36A, FBXO9, EVA1B, UGGT1, CDC20B, ZNF445, KDM4B, PAK2

Column: pnas.2529607123.sd01.pdf-60-KIAA1598
Genes (56): GNAO1, OPRD1, REG3G, CLEC11A, WNT16, OR9A2, DRICH1, DICER1, JUNB, GBP2, SHOX, B3GNT2, KCNH1, BEX4, CAP1, RGS18, SYT2, KRT4, CFAP61, FAM222A, PAX9, KYAT3, ABAT, LGI1, STMN1, DBT, PATE3, NEIL3, FAP, SLCO4A1, SLC17A1, TOB1, ORAI3, FBXO36, MXRA7, MTFR1, ATP10D, ADIPOR2, HPDL, EMC2, MAPK11, RREB1, DSE, WDR64, ZNF75D, NCOA5, TLE2, SPANXN3, LRRTM4, ANXA11, NFKBIZ, MSC, ANP32E, SFTPB, OPHN1, PLXNB3

Column: pnas.2529607123.sd01.pdf-64-PLXNA1
Genes (55): CWF19L2, PATZ1, COQ5, NWD2, CT47A12, CCDC116, GGA1, TMEM217, LCT, CDKL3, CPED1, WDR45B, FOXN4, ZC3H11D, UBP1, GPR63, TBC1D23, UPK1B, DSG4, TIMM50, CMC4, FOSL2, KRT8, REEP1, TNNT3, KRTAP9-3, XPO7, ANXA1, SSR1, NDRG3, GPHB5, CXCR6, NUPR1, JPH3, OR10W1, RIIAD1, COG5, CNTN5, CD1A, PABPC5, LRPPRC, KLHL34, FRMPD4, FSD1L, RNF208, KRTAP5-5, ARMC9, EFNB1, ZNF468, ATXN3, TADA3, MMADHC, OR9I1, RIMBP3B, IGFBP5

Column: pnas.2529607123.sd01.pdf-74-KYNU
Genes (57): OR1E1, ERGIC1, GGTLC2, CRYBG2, NTN5, CD300E, ACKR1, GCM1, CXCL13, SYCP2, CISH, CMTM6, TPK1, PRICKLE4, NOTUM, SPART, KCNH3, DUS1L, PANK2, RUNX1T1, SLC50A1, ZNF141, SLC25A48, DOC2A, TMIGD3, CNGA1, INAVA, REC8, GUCA2B, GLIS2, SERPINA1, ARL5A, GABRG3, GPR50, RAB39B, ST7, ZBTB11, TMEM11, MTUS1, SLC2A9, USP8, ACAN, DCXR, ZFP2, CYP2A6, SPEM1, OR2W3, CD244, VGLL2, SLC25A2, BRAF, AMDHD1, QPCTL, ZNF552, SERPINI2, IFIT1, ATP13A5

Column: pnas.2529607123.sd01.pdf-76-FAM200A
Genes (57): TUBB3, LRRC37A2, ZHX1, CBLL2, OTUD1, TDRD7, ACY3, SEMA6A, CRADD, CUL5, CCDC85C, HDGFL3, ABHD5, GPRIN1, AKR1B1, KRTDAP, GCLC, RIMKLB, HOOK3, SLITRK4, MEF2B, METTL21A, ZBED11, TRIM77, SLC9C1, TLE1, DEFB135, BLVRA, P2RY10, PLCH2, CHST7, SPINK4, TMF1, MYBPHL, ERBIN, APLNR, ROBO1, GAREM1, MOB3A, MS4A7, TMED3, CARD8, RSPH3, TBC1D22B, TRAPPC2L, FAM170B, CLDN20, LRRC3, EHD3, SLC17A9, IL27RA, AKAP7, STON1, GADD45G, AKR1D1, KRT40, SLFN5

Column: pnas.2529607123.sd01.pdf-81-FCRLB
Genes (56): TMPRSS15, KIDINS220, SDC1, AMER2, DKK4, SETD4, HMG20A, DDX39B, AKT1, GUCY2D, FREM3, SNRNP70, NRF1, ETNPPL, LAIR1, RAB30, CBLN4, BIRC6, RNF4, DDX56, SLC28A2, DLGAP3, OR2L3, LCTL, SERPINB7, TPP1, PON3, GTSF1L, WNT11, OR9G4, SORCS1, BCHE, GIMAP5, SGO2, KALRN, CCL11, ZNF326, CTSG, KRT9, BBX, DNAI2, DPF3, TDRD3, FAM76B, MLH3, TP53I11, KLHL14, NHLH2, DCC, TIGIT, PANX2, PIP4K2C, CMC1, TCF21, ANKRD11, DENND2A

Column: pnas.2529607123.sd01.pdf-91-PPP3R1
Genes (57): F8A1, RILPL2, NECAP2, KLHL20, ARL2, SLC25A16, CX3CR1, CSF1R, FAM161A, TESK1, GPR19, OR5H1, CHODL, ANKRD66, PRUNE1, MUL1, ELOVL6, EFCAB5, IDI2, KPRP, ENPP7, LYSMD4, TRIM71, LCP1, TDRD6, TLNRD1, SCML4, ARL4C, PDZD9, VWA5B1, CCDC61, HGS, ITM2A, NET1, GUF1, TEKT2, C12orf75, METTL27, FGGY, YBX2, ISOC1, NUDT9, SYF2, MDGA1, PCBP4, SURF4, CRX, GTF2H2, FASTK, PRR15, DPYSL5, RHOJ, PXDC1, GPR85, IL33R, VWA7, ACSM2A

Column: pnas.2529607123.sd01.pdf-102-UPF3B
Genes (56): ZBTB38, KIF13B, GPKOW, MS4A6A, BAZ1B, CYP7A1, DEFB114, DLK2, ANO10, SLC22A6, PHAF1, ACSF3, DAG1, TCEA2, SLC7A11, ZSWIM2, HES1, SCHIP1, MAST1, VENTX, COPS8, AP3M2, F11, WEE2, SIDT2, HLA-F, PSIP1, TRPC4AP, KLHL13, VWCE, ZNF502, KIF27, SLC2A4, CATSPERQ, MAP3K13, NME2, CPNE4, SLC30A8, KRT36, TMEM130, S1PR2, ARPP21, OR52N4, PLPPR1, NONO, SAP30, CYP2C9, GATAD2B, SLC10A3, HFE, SLC19A3, FBXL13, CAMK2D, KIAA0319, SLC4A4, TGFB3

Column: pnas.2529607123.sd01.pdf-119-TULP1
Genes (57): PARP15, RAPGEF4, SLC31A2, SLC17A2, OR13C9, ITIH1, FXR2, BDH1, PROSER2, SLC30A7, FBXO32, LRRC23, TRIM67, YTHDF2, C1orf122, MAOB, ITFG1, MBOAT1, DNAJC10, RBM15B, FIGNL1, PAIP1, NPTXR, DOCK6, HILPDA, GATA3, ALX1, GDF9, UBE2L6, VIM, GPR132, UNCX, EIF4G3, ALPK2, NARS2, USP36, TPD52, ARHGAP45, ZBTB49, UQCC3, SPSB1, MYOZ2, TBC1D16, GIPC3, CLCN1, DHRSX, TBATA, DCX, PPP2R3A, SLC66A1, GCAT, SLC5A6, SECISBP2, DEFB136, KPNA5, GPRC5A, ADGRF4

Column: pnas.2529607123.sd01.pdf-120-COL4A1
Genes (57): ESRRA, SLC37A3, CXXC1, SNX4, UNG, MAGEB1, HEXIM2, LIX1, SELL, IMMP1L, COL9A2, ZNF672, STK17B, GABRG1, PTX3, C2orf68, LTN1, FAM111A, DCBLD1, NKX2-3, PPP2R5E, P3H4, CFC1, TUBB2A, SFTA2, DGKA, NHSL1, SH2D1A, ADAM12, OSBPL6, NANOG, TGOLN2, ATP6V1F, SVEP1, SCARB2, EBI3, AGTPBP1, KIFBP, FBP2, LIMA1, PIP4K2A, RBBP8, C20orf202, BAALC, SLC10A5, OR2V1, UBE2D2, AMIGO1, H4C16, ADM, EYA4, BBS2, GLDC, PAK1IP1, DUSP18, AMBRA1, RXYLT1

Column: pnas.2529607123.sd01.pdf-133-CHFR
Genes (57): DES, SP3, SH3RF1, OR10AG1, AURKB, MEX3D, LZTR1, SUSD5, PLAAT2, TIPARP, DXO, TMEM97, GRM4, CELF5, TSPAN33, THAP12, STX11, RPUSD2, ERI3, SEL1L, ENOSF1, FGG, UBXN8, RHOT1, POU4F1, SLC44A2, SYNPO, CSNK1E, GCGR, INO80D, ANKS6, PRODH, SMIM9, CHD1, GOPC, RIN1, RBMS3, NEUROG3, CACUL1, SMIM21, GRID2IP, HMGCS2, DESI1, CPLX1, HELB, CNBP, CT45A1, CCDC68, SLC30A1, NKPD1, FBXW12, PFKFB1, ELFN2, SLC24A3, PRB4, ATP23, PPIAL4C

Column: pnas.2529607123.sd01.pdf-137-ARL3
Genes (56): SPEM2, DELE1, RNF217, SLAIN2, TMEM52B, CD5, C8orf33, FICD, SZRD1, TICAM2, AP3B2, CEBPE, PRDX5, HUS1B, SLC13A1, RNPEP, H1-2, PCDHB5, ASB9, HNMT, PKNOX2, B9D1, ZDHHC20, PRKAB1, DBX2, CLIP2, MZB1, MPC2, CADM1, MDFIC, FAM131A, OR4F5, CREB1, OLIG1, CCDC15, REG3A, ZNF860, ACVR2A, ATG4C, MAGEA4, PRICKLE1, GJC2, SLC27A1, CCDC57, VDAC2, IP6K1, SPINT1, GTPBP1, PPP2CB, SLC29A4, BLOC1S4, NME9, LRRC27, PKDCC, HRNR, CLSTN2

Column: pnas.2529607123.sd01.pdf-138-INO80B
Genes (57): TM9SF1, CORO2A, CALB1, DMRT2, CLCN3, CLPS, IL13RA1, PRMT3, SLC9B2, TAS1R2, FSIP2, HERC2, TPD52L1, OR5K2, PPP1R42, SDCBP, ASTL, CD28, CENPS, TAOK2, ADCY5, SLC13A4, SULT2A1, BABAM2, SLPI, RFPL1, BMP15, SLC23A2, ZBTB21, SART3, STYXL1, PCDH11Y, UBOX5, CTSV, OR10R2, HS3ST4, OVOL1, DDX43, RMDN3, LANCL3, THAP3, ARID5B, GAB3, RASGEF1B, ALKBH3, S100PBP, NECTIN3, APOBEC3C, ATXN7L3B, DGUOK, NPRL3, HIP1R, LIPG, DNMT3L, GDE1, ABRACL, RETREG3

Column: pnas.2529607123.sd01.pdf-144-PLAC8L1
Genes (55): KRT33B, IZUMO4, EXT2, RRP1, DEFB129, MPPE1, TSPAN5, PIDD1, TARBP2, USP26, ZNF735, ZNF267, URB2, MLNR, NMUR1, ARID5A, PALMD, PABPC3, CCER1, MTHFD1L, TRIM26, ABL1, IL1RAPL2, FAM163B, GIMAP2, PRRC2A, DENND6A, AQP12A, PARD3, CCNB3, UPK1A, DCAF12L1, CD209, RBM6, CCNQ, CALY, TCHP, MC2R, GALNTL5, KBTBD3, ZCCHC14, ZDHHC2, SSTR2, PRKRA, ZNF529, TICAM1, DGKE, GATA2, PTGDS, RXFP4, SUMF1, ADIPOR1, ZNF136, LHFPL6, FTCD

Column: pnas.2529607123.sd01.pdf-146-CT47A9
Genes (57): C2orf69, LSM5, ABCC11, SREBF2, FNBP1, STK40, IRX2, TMEM131L, TRAF1, SET, CLNS1A, PRR32, ZNF225, SLC25A52, PRKACA, SEL1L2, TRIM49D1, MTCL1, SKOR1, SMURF2, PRKCG, OR4D5, KIF25, LHX8, DDIT4L, ITGB7, STH, SYNDIG1, PFKFB2, TBC1D13, FBXO38, FBXL17, SMOC2, TCTN3, COX8C, ZSCAN30, PRSS33, ZBTB25, SNX30, PPP1R12B, PAPOLA, CFL2, TMEM250, AIF1, SPATA33, SFXN3, SGPP1, PMAIP1, RANBP6, SRGAP2C, CCNDBP1, ARMC6, SCRT1, ABCG8, TGFBR3, WTIP, PPP1R2

Column: pnas.2529607123.sd01.pdf-147-PPP5D1
Genes (57): CSKMT, FUT2, C1orf141, GALNT5, ZNF638, POLH, PPP1R15A, SLC9A4, DDX53, PBX2, B3GNT7, ITIH4, NFIL3, PROK2, ENGASE, ESYT2, LCK, GC, RD3L, OR10A5, TDRD1, RNF111, ADCY2, OR5M3, LRATD1, SPTA1, TIGD2, STEAP1, MAP2K7, NUP88, KDM4C, CTNNA2, KHDRBS2, LEF1, CLPB, MYH2, ALKBH2, CDK5R1, ZFYVE16, ABRAXAS2, FCRL5, ZNF34, GALC, ELMOD1, SNRNP40, GIGYF2, UNC13D, CCDC9B, TBX15, GPRASP1, FGF11, C9orf152, CSRP3, LRRC42, ARMCX4, CSNK1G1, SLC26A1

Column: pnas.2529607123.sd01.pdf-149-PTPRT
Genes (57): IMMT, TMEM175, BYSL, RASSF5, PRSS56, LACTB, PLAAT1, ERICH6, C20orf144, RAB3C, CD84, MANSC4, PRSS12, TIMM23B, DUSP16, RHO, OR56A3, NCOA3, AQP3, TPRKB, PTGR1, NFIC, TVP23B, UQCRC2, C9orf72, MEIOC, YJU2, MTPN, TPO, CPM, DLGAP5, SNX33, MICU2, AP1S2, USP6NL, NOVA2, ENTPD4, RAPH1, HEATR5B, NYX, NEU4, TIMP2, TM9SF3, NFKBIE, JCHAIN, TSPAN8, LRP12, PAK1, PCSK1N, CEP43, BPIFB3, FURIN, USP28, GSPT2, POMK, NLRC3, PTGDR

Column: pnas.2529607123.sd01.pdf-153-ANKK1
Genes (57): HAS3, DENND2B, MCRIP2, LGR6, RNF186, TWF1, SLC35G2, RHBDL3, GRHPR, GPR183, CKLF, HSFX2, IQSEC1, SVIL, SLC25A35, VAMP5, TP53BP1, ESAM, FIBCD1, LGALS12, C5orf52, MNMIP1, PRKACB, MGST3, MSTN, PADI2, OR6B1, ZNF429, NFYC, RGS14, FN3KRP, KRTAP3-1, UBTF, COG2, FZD1, HSPB3, ZBTB7A, ABCC1, PPFIBP2, GRM8, MS4A3, SMIM15, NAA35, TRIM68, SLC35D3, ITGA9, ANKIB1, LHFPL4, GPA33, TRIM55, CASP3, KLF13, RNPEPL1, LAMP1, KCTD12, ENPP2, SOX13

Column: pnas.2529607123.sd01.pdf-158-RCAN1
Genes (55): VPREB3, CSTF2T, RAB35, TARM1, HES6, DOCK1, SLC16A2, CRISP1, DCAF11, SNTG1, MMP20, PYCR3, RND2, CELA2A, TERB1, ME1, ZNF490, ATP6V0A1, B4GAT1, SCAP, UBE2Z, NUBPL, GCNT2, LMF2, TEN1, PRNP, PCDHGA4, STOX1, TTLL1, RESF1, MOCS2, LCE6A, KIF3A, CCDC27, JUND, EPO, OGN, SLC3A1, GCNA, STAT3, SLC9A1, PRKCA, LHFPL2, DHTKD1, OXR1, NTRK3, UGT1A8, CYP24A1, CYRIB, OR8D4, SPIRE2, CFAP107, STXBP6, PARVA, CCDC77

Column: pnas.2529607123.sd01.pdf-174-WWC1
Genes (56): TAFA3, TTLL3, CNOT2, SURF6, PIGF, MGAT5, RIC8B, ZDHHC1, USP17L30, NLGN1, CDK11A, AASS, ODAD1, CFAP96, RPS6KA6, ARSH, TM7SF3, UBR1, ZFR2, SEMA3B, PSMA1, CACNA1C, BOD1L2, VSNL1, SOX14, RFC1, EFR3A, RMC1, USP40, AK1, ARK2N, KICS2, KCMF1, TMEM168, FBXO5, TMEM210, DUSP12, ZPBP2, ARCN1, PGM2, ZBTB4, UQCRHL, EPHA7, SYTL5, JDP2, PANK1, ACR, GCK, PTPN9, RASGRP2, PDK4, SMIM24, GSDMB, ERICH3, EPN3, LONP2

Column: pnas.2529607123.sd01.pdf-185-PDGFC
Genes (56): GPIHBP1, DNALI1, CDS1, ZDHHC6, C11orf65, DEMA1, DNAJC13, CAMSAP3, GDPD1, ABHD17B, PRPH, DHRS2, SFTPD, GLUD1, PCDHGA3, LY6G6C, LRRN4, RPS5, TRPV6, IMPACT, ZNF518B, UNC5B, TEX29, OR2AG1, KRT26, LPIN1, SPMAP2, C10orf62, CPA2, CALML4, CLCF1, BANF1, RAD23A, SLC36A2, MXRA8, RIF1, AGBL3, EME2, TMED7, NKD2, ASPSCR1, TIFAB, ASB8, POGK, ITGA2B, CLRN3, IL2, STEAP3, LRRC49, TRIM64, TBC1D20, ZNF479, UEVLD, HBEGF, SVIP, PTBP1

Column: pnas.2529607123.sd01.pdf-190-TMCC3
Genes (56): NAPRT, GJB1, KLHL32, SH3KBP1, GSTA5, RASGEF1A, H4C8, KLHL10, KAZALD1, ZNF446, MFN1, UBALD1, GLO1, ARPC1B, CKMT1A, TPH2, EIF4ENIF1, CDH2, COMT, CTXN3, OR4C46, EBLN2, TMEM253, MOS, PCCB, RSPH10B2, PRKAR2A, ANXA5, ITPRIP, CDC5L, CDKN2D, BANK1, RHOC, TATDN1, NKX2-1, COPS7A, HYI, FBXO28, SIK3, RPL13A, MOBP, CD300LD, ATP4A, DPPA2, TMEM204, KLB, SH3BGR, GALNS, CWH43, NMRK1, ACAD8, TMEM190, LOXHD1, RHD, LLGL2, PGC

Column: pnas.2529607123.sd01.pdf-191-OLA1
Genes (57): MTSS2, HSPA2, ALKBH8, OR52W1, RHOT2, CIMIP4, KRT222, LARGE2, FIGLA, APBA3, MTAP, ITGAV, GPRIN2, RRP1B, TASL, REV3L, PCTP, BANF2, UBQLN2, BCL3, PROC, SYNDIG1L, LAMA3, HBQ1, URM1, SERINC3, DRD4, SOST, GSTZ1, YTHDC1, HEXB, OXCT1, KIAA1191, MEOX2, SPACA7, OTP, AMD1, CLEC3B, ATP2C1, RASL11B, TSGA10IP, PGBD5, CCSER1, TUBGCP3, NPC1L1, FREY1, ST8SIA3, MNDA, DYNLT1, TMEM80, ZNF841, MAP3K7, EFEMP2, KRT32, CFAP74, ST6GAL1, OSBPL1A

Column: pnas.2529607123.sd01.pdf-196-PITHD1
Genes (56): OR51S1, MALRD1, MUC7, OR52J3, LINGO3, BAG4, PFN3, GAS2L3, PDZRN4, ZNF678, LGALSL, CMTM4, FBXO43, PLEKHM1, GPR26, CRLF2, HSD11B1, ZNG1A, LOXL1, DAZL, ASAP3, DMRT3, SLC4A1, OR9Q1, RAB7A, RASA4B, TMEM207, STX16, NPRL2, RFX7, EVA1A, CLDN24, GLYATL1, TTLL2, INTS13, FNIP1, SPICE1, PIK3C2G, SNAP47, TAF9, SCLY, RPS19BP1, RPRD2, SIRPB2, EIF4EBP3, OR51E2, CXorf51B, SLC12A5, CCL17, TCP11X2, CHPF2, ADRB2, GPLD1, MAL2, TMEM92, DERL2

Column: pnas.2529607123.sd01.pdf-199-AQP11
Genes (57): GON4L, MRPL43, AVPR1B, TFCP2, ATP6V1B1, SLC22A13, CNNM2, ENPEP, ENG, KIF20A, EPS8L1, B3GNT5, SNTB2, CES5A, UGT1A6, TNFRSF10B, IFNA10, BEAN1, RBM43, HOXA10, C11orf91, OMP, CASS4, ARRDC3, RAB6B, SURF2, FKBP3, TSPY10, DNAJB1, TXK, USP13, P2RX6, GABRR1, NPR3, ZNF354C, CNNM3, OR5M11, ZNF197, KCNA2, FAT1, MEN1, CAMK4, DUS3L, TRIM43, MPL, KLK9, LILRA6, PSMA4, DNAL1, ZNF157, CAMTA2, CLDN18, WDCP, SPINK13, LRRC74A, SMARCA2, TMEM174

Column: pnas.2529607123.sd01.pdf-203-EED
Genes (56): SLC22A7, ZSCAN12, BTBD6, LRRFIP1, C1orf216, HYAL1, ZNF71, SLC35E1, DACH2, PRDX2, SCRT2, ATP2A1, SGSM3, AZIN1, TAC1, TUBGCP6, ZNF699, TMEM138, PRDM10, PTGR3, TUBGCP5, ITIH6, ACTR3B, ACTA2, GLE1, RBIS, C8orf76, OR7G3, LRRC55, H2AC7, RTN4R, PEX39, BDH2, GREM2, CTSK, ZNF620, ALPK3, PHACTR4, HCFC1R1, PTGDR2, IFNGR2, GADL1, RRP15, PCMT1, HLCS, DEFB118, NPFFR2, RHOBTB1, ZNF124, STXBP1, OR10Q1, PAXBP1, FHAD1, MAEL, CHAC2, SEMA3E

Column: pnas.2529607123.sd01.pdf-208-ZNF805
Genes (57): SUV39H1, IQCH, TRUB2, TRIM49B, RNASE2, MCM8, FBXL16, ALKAL2, TUBA8, CPNE9, ZMAT5, VPS8, ZDHHC17, FAAP20, SEC24B, ZBTB22, KRTAP4-4, PIMREG, DACH1, SMCR8, SH3PXD2A, YBX3, WIPI2, OR11H6, SLCO1C1, RIBC2, TYRP1, ARB2A, MAPKAPK5, ETV5, IL17RD, INTS9, CCL1, CD22, LPAR5, IFITM1, SLC16A8, CPSF6, UCN2, TNFSF12, TMCO5A, RSPO4, ADPRH, CNTN1, DDIT3, DSEL, CBL, SBF1, ZNF469, NKX2-8, USP17L11, HRAS, ANKRD9, MARCO, SPON1, LRP2BP, ZNF428

Column: pnas.2529607123.sd01.pdf-210-MED17
Genes (57): CD200R1, APPL1, SANBR, OR10C1, GOT2, B3GNT3, AARS1, SLC5A1, RUFY1, KRT31, DCP2, NHLRC4, LIN7A, P3H2, NSUN7, SOX15, SREK1IP1, MEGF9, KRABD2, MEIOB, AMT, CFAP43, S100G, CRISP2, ZDHHC12, LCA5L, DVL1, RFPL4B, LAP3, MYOC, PGRMC2, SLC25A45, GRIN2C, LIX1L, CSTL1, FOXN2, NEURL4, PPIAL4A, TMEM109, PCDHGA9, SLC25A18, ABCC2, PHLDB3, GSDMA, ZNF473, TMEM35A, DCAF6, CXorf51A, CRAT, OR11H2, HES7, DLG4, MS4A15, KCNMB4, CBX7, ECT2L, LYPLA1

Column: pnas.2529607123.sd01.pdf-212-CDKN1C
Genes (57): P2RY6, NUMA1, PCDHA3, MKI67, TLL1, SLX1A, ACP2, GARIN2, CAMK2B, ELL2, ZNF846, CDH26, PCGF5, ULK2, FAM234A, ISX, INPPL1, DIAPH3, APOO, PLA2G10, SNAI1, ENPP5, SYCP3, S100A8, OR2T2, CELF6, S100A7A, PFKP, ANKUB1, ANO8, KRT19, ANKRD22, RBBP8NL, RIC3, STARD10, GAGE12I, APOC1, PNMA6A, RGSL1, DOK2, AADACL3, TMEM234, LAG3, INSM1, ABHD14B, OR6C68, SLC6A11, ATAT1, CTXN1, TTC8, GPR12, AGPAT2, SHISA8, RAB25, OCSTAMP, C2orf66, MYO16

Column: pnas.2529607123.sd01.pdf-216-AGPAT1
Genes (57): ADNP, MAPK15, OSER1, FAM91A1, INSL5, SPATA9, ZNF592, GBGT1, APEX1, POLR3B, IRAG2, ARHGEF19, EIF1, PPP1R3E, DONSON, PPIF, DYRK3, VPS26B, TREX2, ARID1B, BCL2L13, PITPNM1, CEP95, ECHDC3, POTEB3, RLN1, RNF121, CD5L, STX12, HSPA1A, GALNT8, BRI3BP, UNC13A, MASTL, DNAJC1, SPAG16, RTRAF, ATP5MC1, PRRG2, POTEG, ABTB2, MRPL9, EPX, RHOBTB3, KIF2B, CRABP2, PALS1, GALE, HCAR1, ARL9, UBFD1, DNAJC15, DNAAF10, EIF4B, CENPF, UHRF2, NVL

Column: pnas.2529607123.sd01.pdf-220-TIGD1
Genes (57): XBP1, IL31, CIDEB, ANKRD62, POGZ, WT1, L3MBTL1, BUD23, PIGX, KPNB1, MAN1A1, AP3B1, DEK, SMAP2, ZNF540, OSTC, SH3BGRL, NHLRC3, NUDT7, SLC6A15, PAK5, SSTR4, WFDC12, BST1, ISL1, RPS23, PROSER3, MANSC1, DTX3L, UQCC2, RHOV, HERC1, ID2, C19orf81, NECAB3, ALAS1, MYBPH, B3GNT8, FAT3, ZNF426, SULT4A1, HOXB13, ZNF787, FAM174A, PSMD7, TBC1D15, CHCHD7, MYCN, CEP57L1, DENND6B, ZNF215, DDX19A, MRM3, C16orf82, PYROXD1, TOM1, ADORA2B

Column: pnas.2529607123.sd01.pdf-221-C3orf36
Genes (56): CRYGB, DHX32, CEACAM5, DGCR2, BMP6, CORO6, HSPA1B, PPP1R37, GLTP, KLC1, TBCB, SORBS2, CKM, OR6K3, VCX3B, TEFM, YWHAZ, SCGB3A1, KRT79, HK1, CELA1, KIR3DL2, BAIAP2, PAPLN, KRT18, FAM107B, MAS1, MT1G, SNRPB, C9, TMEM179, BOLA1, NRBF2, ZAN, IGDCC4, SIPA1L1, EXOSC5, ITFG2, GARIN3, HNRNPR, SYNE2, DERL1, IFNGR1, ZNF729, IRX3, GRK4, TTYH2, CEMP1, CCBE1, KIFC1, ZSWIM4, CEP63, ILDR1, CCDC47, TCP1, RHOU

Column: pnas.2529607123.sd01.pdf-248-RNF24
Genes (57): CDO1, TJAP1, BAMBI, CD320, RPS11, RPGRIP1, GCLM, MRPL16, AVP, MBTPS2, SMAD6, CILK1, IFIT5, PAPPA, PGK2, E2F7, RHOH, TBX10, RALA, ERCC6L, RUFY2, ZFYVE27, NOLC1, ZNF507, ATPAF1, S100A10, HAAO, LAPTM4A, PSMD5, AASDH, MAP3K1, MAPK8IP1, STRN3, TMPRSS12, FGF6, CHKA, ZNF692, IL13, CCL26, MST1, RELB, PSD, SGF29, HDAC10, ZNF281, RCL1, DBN1, CCL4, GIPR, RPLP1, COX7B2, CENPM, PWP1, MED9, RSKR, MYF5, OR10J5

Column: pnas.2529607123.sd01.pdf-263-OR9G1
Genes (57): RNF130, OR8A1, MTREX, TRIM27, KCNJ16, KIZ, NICOL1, SSX7, MEAF6, TMEM273, SLC24A5, ZNF256, FOXO4, ABHD4, LEKR1, CKS2, SNX18, BPI, ITM2C, KRTAP1-3, SMG7, HSD17B12, RCE1, STRADA, TIMM21, PATL2, ABCA9, SLC22A12, DEFB125, TECPR2, TCAP, VRK3, NAGS, GRM7, BRMS1, SOCS1, ACP7, MED14, SART1, BRICD5, TREM1, REPS1, ATP5ME, RSAD1, ATCAY, CCDC88C, PTP4A1, OR1L1, MYH6, TMEM239, CHRNE, ZNF823, CD33, PPP1R1B, TMED5, SRSF11, ITPR2

Column: pnas.2529607123.sd01.pdf-266-RSRC2
Genes (56): NGF, SPEN, PKDREJ, CDX4, TOMM34, DUXA, LAMTOR2, SPN, CHMP2A, DEFB124, MYBL2, FRG2B, COX18, RAB24, C15orf61, SACK1D, SSH3, ACER1, CCNB2, MARK2, PABPN1L, DYNLRB1, RNF225, PRKD1, LPAR1, RASSF7, GRIA2, C5AR1, SLC19A1, PNP, CSRNP2, PWP2, HBA2, HAUS2, GATB, TMEM242, SLC34A1, DPEP2, DIO3, CCDC134, MYD88, PNMA5, PRRT2, OR4C3, NIBAN1, ASCC3, OR1L8, PTGIR, MGST1, OR4Q3, SPANXC, SHF, NPBWR1, PFAS, ALDH3A2, USP5

Column: pnas.2529607123.sd01.pdf-267-TELO2
Genes (55): OR8K5, SLC26A9, PROK1, EYA2, OR2T33, NCAPH, RPH3AL, EP400, ALG2, SIRT5, LAD1, CIMIP6, MAT2A, FOXR1, WFS1, PRSS23, CD180, ABCC12, FH, MED24, NCAPG2, CFP, DBF4, CDC73, PNMA8A, DPT, DISC1, PEDS1, FAM156B, FKRP, SHLD1, GPR32, LONRF2, PARD6A, LRRC10, LIF, SPACA3, RPS6KA4, MELK, FAM170A, ALOX12B, CKMT1B, ZBTB9, TSPAN31, CPXM1, NIN, SELENOO, STT3A, OPTN, AZGP1, CHD3, BTNL3, PRRT3, MMP16, SPANXD

Column: pnas.2529607123.sd01.pdf-275-KCNJ1
Genes (56): CSRP1, CDIPT, SNX1, HAT1, TREM2, ZMPSTE24, CECR2, DUSP6, FLII, BRD3, ACIN1, CCDC136, MMRN2, TERT, TRIB1, NDUFAF2, KHDC1L, TGFBR1, H3C14, TACC1, TULP3, SRP19, PSMD8, N4BP2L2, PPP1CC, PRMT2IP, RETREG2, VKORC1, EIF2S3, ICA1L, SHE, LYNX1, UCMA, KLC4, PCDHA13, UBA5, IYD, KLHL35, COX5B, POLR3K, KCTD8, FBXL15, OR5C1, XDH, DPF1, WDR5, MYCBP, PPP1R21, MRPL12, ANKRD55, CHKB, ABCB5, MYEF2, SFTPA2, MIIP, PELI2

Column: pnas.2529607123.sd01.pdf-276-PARVG
Genes (55): RELA, STAT6, NKAP, PRR9, MOGS, RAB33A, BTNL9, GNL2, NT5E, ACADSB, CHTF18, BPHL, WDFY2, PSG1, CCNI, HNRNPA1, MYL4, PSMG1, NPEPPS, PHF8, GJA1, CGN, MOB1B, ZNF747, INCA1, NKIRAS2, HMCN2, SLC35G3, MLANA, EEFSEC, OASL, C1orf52, OR13C5, SLC6A19, NMD3, TSLIG2, TMEM108, CCDC106, RPL5, GTF2H5, IZUMO1, LY9, TRIM61, SHC3, CAPS, MAN1A2, VPS13B, CENPH, ZNF829, KLHL25, FTSJ3, OR6M1, LCE3D, ADAM21, TMEM38A

Column: pnas.2529607123.sd01.pdf-280-SLC25A53
Genes (57): IFT122, CNOT1, SIPA1, IPMK, RASGRP4, PPDPF, ZC3HAV1, NRTN, ENTPD8, MED15, PI4K2A, DCAF17, IL31RA, CACNA1S, CBX5, LRRC56, GXYLT2, DEFA4, MDGA2, STN1, PHETA1, WHR1, SLC1A5, RPL9, SPTB, ZC4H2, TSTD1, LCN10, ATP13A2, CFAP126, IL37, NADK2, ALDH4A1, TREH, GNPTAB, RHCG, TIMM13, TOLLIP, HDAC3, GPX5, SPAG8, DLK1, LIMS1, TMEM14B, CACNG7, FAM193B, SCNN1B, SLC25A43, PMVK, MRC2, GTF3C1, CD1D, DUOX2, VHL, ZMIZ1, SIRAL2, IDO2

Column: pnas.2529607123.sd01.pdf-282-SLC25A24
Genes (57): STX4, LRRC31, SMYD3, MGAT1, MGAM, DEFB1, TRAT1, PCDHB15, GARIN5B, TLE5, SIGLECL1, SLC17A5, ALKBH6, SIK2, SLC30A2, DCTN2, ZXDA, FAM25G, PRSS3, KRT76, WARS2, RPL32, SNX5, FCRL4, MCOLN1, HBG2, ATP5PF, NEK2, FAM53A, NSRP1, BBS1, HECW1, CCDC85A, OR52A5, TAF1A, DNA2, PIGV, SRR, LCE3A, ASIC1, UGT8, LY6K, NDUFA8, HS3ST6, DDX52, HTATIP2, UGP2, PDSS2, MTRES1, TIMM10, MTMR14, PCDH12, CD300A, RPL10, ALDOB, HNF1A, CTCFL

Column: pnas.2529607123.sd01.pdf-293-C5
Genes (56): JTB, ATP13A1, BPIFA2, DPRX, KRT25, DDN, POLR3A, MAFK, GPR157, SETDB1, RFX5, LRRC8B, ASNS, OXLD1, UBE2I, ZNF790, CP, DLST, CTSB, MMP15, FCGR2B, ITGA3, MBLAC2, GK2, ATG9A, MED27, RBM10, DOK4, PRSS22, CFAP46, SPRED2, CENPK, UBE2V1, RPL24, SSU72, WDR83, NDUFS3, OTUD7A, TLE4, B3GAT2, GSE1, CPXCR1, LSM11, GTF2E1, KCNN2, ASAH1, ZNF774, MEX3A, PNISR, ZNF286A, RPS6KL1, RPS6KB1, PASD1, PARD6G, IL3, AAR2

Column: pnas.2529607123.sd01.pdf-300-PRDM15
Genes (55): FGF8, POTED, TRPV4, RPS6KA5, CTSF, DEFA1, EDARADD, H3C10, VMA21, NRDC, PRG2, SRSF10, PPARD, RNF34, DPP9, RRN3, PAXX, TIGD3, BBS12, SPAG9, TMBIM1, CD164L2, KCNA6, GDF15, NGRN, IGHMBP2, RAB10, ITGAL, GPN2, RPS15A, ERCC5, USP17L29, KRTAP3-3, BAD, SPATA31G1, TLCD1, ENSA, ABHD16B, POLR2J, SYT4, ZBTB17, FERMT3, ASS1, GOLGA2, PCID2, SRP14, CHRNB1, WRN, NOC3L, LSR, DNAJC11, LTA4H, MBLAC1, ACTG2, OR4C6

Column: pnas.2529607123.sd01.pdf-301-NBL1
Genes (55): OLR1, HSPA8, ULBP2, GPN1, CPEB3, OR10X1, SOS1, CITED1, PCDH17, CFAP45, SFXN1, ZNF407, MBTPS1, SOCS7, CSF1, DLL3, EXOSC1, ADRB3, C1QL3, PAICS, MRPS9, VPS28, XRCC3, FAIM2, ARHGEF5, SYCP2L, NUP62, HSP90B1, MARF1, NIM1K, VRK2, TFR2, POLR2D, SGCA, CFDP1, ITGB5, EMG1, ADD2, FIS1, IPO11, NAF1, GBA2, NEU2, MRPS21, C1RL, XIAP, RAB5C, SPDYE6, VPS52, ZSWIM7, TOE1, MLX, GTF2A2, BTG3, ZNF536

Column: pnas.2529607123.sd01.pdf-309-FCGR3A
Genes (57): HDC, TUBG1, POLR3H, FAM89B, COPS6, MMP26, TM2D3, IRAK1, MAT2B, DDTL, PPTC7, GNG5, CSTB, PPP1R13L, SNCG, NT5DC1, ZNF587B, KCNJ2, DEPDC5, RPLP2, NPHP4, RHNO1, PRAP1, HOXC5, SLC25A19, NMT1, PTPN13, NOC4L, ZNF98, CHGA, GAPDH, EXOSC4, EIF3C, ABCG1, TIMM23, SF3B2, ZIK1, STBD1, LYPD4, AKAP10, MRM1, POLE2, CACNA1I, NOL12, GPRIN3, SDAD1, SNRPD1, DRAP1, VCP, AK6, HSPA4, SPINT3, PAX6, SEC13, CCDC78, STT3B, ITPKB

Column: pnas.2529607123.sd01.pdf-312-POLD4
Genes (57): ODAPH, RFC2, CNTFR, GOLGA1, NAP1L1, CPTP, C1QTNF4, MALSU1, LENG1, STRAP, SNX19, JSRP1, ANKEF1, NTM, NIPA2, GDI2, S100A14, MRPS7, MANBAL, ATXN10, HSD17B14, ARRB2, NAPB, SOD1, TOR4A, RBM33, DNAH9, USF2, MRPL10, SLC35B1, VRK1, HSPA5, SNRPG, ZNF224, ORC5, TUT7, RAD9A, VPS16, MVB12B, MRNIP, MAPKAP1, INTS15, ATP5MGL, TSPEAR, TIMCC, HAX1, MDM2, ARV1, ZGLP1, SF3B4, LGI3, PSMC2, AP2A1, DDC, COL4A6, SLC35G6, IFT52

Column: pnas.2529607123.sd01.pdf-329-BUB3
Genes (30): EIF6, MCTS1, GNL3, MRPL57, SNF8, GTF2E2, SPATA2L, WDR33, TUBA1B, RPL31, DDOST, WDR77, DPH3, ATP6V0C, DRC1, OR4F3, LTO1, ENTPD2, PSMG3, ANAPC11, POP7, NOP14, EIF3CL, PES1, KRTAP4-7, TOP2A, DCTN5, EIF3E, DDX23, MRPL41
